Paper: PMC10679515
Gene lists read by software from the paper's tables and supplementary files (Rummagene). Names were converted to human gene symbols, whatever the organism studied; row order is not kept.

Column: ndt-19-2499.nxml--SNPs
Genes (5): SOD2, ADORA2A, NOS1, NOS3, GSTM1
